Paper: PMC8443773
Source: Rummagene, which extracts columns of genes from supplementary tables. Genes are given as human symbols even where the study used another organism, and not in the table's order.

Column: fonc-11-584213.nxml--Gene_Gene_Symbol
Caption: with a poor survival outcome (Figure 1J). The 45 mutated genes were listed in **Table 1**  Survival-related mutated genes by Kaplan–Meier survival analysesMUC16CSMD1GLI3PTPRTCDH23COL11A1MACF1CELSR3TENM3DCLK1TECTAATMITPR3ZNF462UTRNRANBP2HERC1FBXW7CHD6CPAMD8ANK1HYDINCTNNB1ST8SIA6PCDH20KIF26BRAI1YLPM1PARD3BGREB1SOGA3COL15A1ABCC8MYH14KIAA1549CDHR2MYH11PCDHB6COL5A2CCDC178ZZEF1THSD1DLGAP2OBSL1LAMB3
Genes (45): ABCC8, ANK1, ATM, CCDC178, CDH23, CDHR2, CELSR3, CHD6, COL11A1, COL15A1, COL5A2, CPAMD8, CSMD1, CTNNB1, DCLK1, DLGAP2, FBXW7, GLI3, GREB1, HERC1, HYDIN, ITPR3, KIAA1549, KIF26B, LAMB3, MACF1, MTCL3, MUC16, MYH11, MYH14, OBSL1, PARD3B, PCDH20, PCDHB6, PTPRT, RAI1, RANBP2, ST8SIA6, TECTA, TENM3, THSD1, UTRN, YLPM1, ZNF462, ZZEF1
